Paper: PMC10245980 (part 2 of 2)
Gene lists read by software from the paper's tables and supplementary files (Rummagene). Names were converted to human gene symbols, whatever the organism studied; row order is not kept.

Column: media-2.xlsx-Oncogene-Gene_human
Caption: single-cell level. We tested two senescence scoring methods44,45 and ten senescence-signature (SenSig) gene lists44,46–49 (**Extended Data File 2**)
Genes (2343): AAAS, AADAC, AASDHPPT, ABCB10, ABCC10, ABCC11, ABCC3, ABCC5, ABCC6, ABCD1, ABCD2, ABCG2, ABCG4, ABHD13, ABHD14B, ABHD17B, ABHD3, ABI3BP, ABL2, ACADS, ACADSB, ACAP3, ACBD3, ACBD6, ACIN1, ACOD1, ACOT12, ACOT9, ACOX1, ACOX3, ACOXL, ACP1, ACP5, ACP7, ACSS3, ACTG2, ACTMAP, ACYP1, ADAM11, ADAM23, ADAMTS1, ADAMTS19, ADAMTS3, ADAMTS8, ADAP2, ADAR, ADAT1, ADAT2, ADCY5, ADD3, ADGRE2, ADGRF3, ADGRF4, ADGRL3, ADGRL4, ADH1A, ADH1B, ADH1C, ADI1, ADORA2B, ADPRS, ADRM1, ADSS2, AEBP2, AFAP1L1, AFAP1L2, AFF1, AFF2, AFF3, AFF4, AFG3L2, AFTPH, AGAP1, AGAP3, AGGF1, AGL, AGO2, AGO3, AGO4, AGTR1, AHI1, AHNAK, AHNAK2, AIP, AK5, AKAP11, AKAP19, AKR1B15, AKR1C1, AKR1C2, AKR1C3, AKR7A2, AKT1S1, AKT3, ALAD, ALDH1A3, ALDH6A1, ALDH9A1, ALG10B, ALG14, ALG3, ALG6, ALG9, ALK, ALKBH2, ALS2, AMDHD2, AMIGO2, AMOTL1, AMZ1, ANAPC13, ANAPC2, ANGPT1, ANGPT2, ANKEF1, ANKRD12, ANKRD13D, ANKRD27, ANKRD33, ANKRD36, ANKRD39, ANKRD49, ANKRD54, ANKS1B, ANO1, ANO7, ANO8, ANTKMT, ANXA11, ANXA5, ANXA7, ANXA9, AOPEP, AP2A2, AP2B1, AP2M1, AP3M1, AP4S1, AP5S1, APIP, APOE, APOL1, APOL2, APOL4, APOL5, APRT, AQP1, AQP11, AQP3, AQP7, ARFGAP1, ARFIP2, ARFRP1, ARGLU1, ARHGAP1, ARHGAP10, ARHGAP20, ARHGAP25, ARHGAP27, ARHGAP39, ARHGEF26, ARID3A, ARID3B, ARIH2, ARL10, ARL16, ARL2, ARL5B, ARL6IP6, ARMC10, ARMC8, ARMCX1, ARMCX2, ARMCX5, ARMCX6, ARPC5, ARPIN, ARPP19, ARRDC4, ASAP1, ASB13, ASB2, ASB8, ASPA, ASPHD1, ASPHD2, ASPNAT, ASTE1, ASXL3, ATAT1, ATF5, ATF6B, ATF7IP, ATG10, ATG101, ATG4D, ATG7, ATL2, ATM, ATP10A, ATP11A, ATP11B, ATP1A1, ATP2A3, ATP2B1, ATP2B4, ATP5F1E, ATP6V0D2, ATP6V1G2, ATP8A1, ATP8B4, ATPAF2, ATPSCKMT, ATRX, ATXN2, ATXN3, ATXN7L1, ATXN7L3, AVL9, AVPI1, AXIN1, B3GALNT1, B3GALT1, B3GNT8, B4GALT6, BAALC, BABAM2, BACE1, BACH2, BAG5, BAIAP2, BAZ2A, BBOX1, BBS10, BBX, BCAS1, BCL2A1, BCL6B, BCL7B, BCO1, BCORL1, BDP1, BEAN1, BEGAIN, BEND3, BEND5, BEND6, BET1L, BGN, BHLHE40, BID, BLCAP, BLNK, BLTP1, BLVRA, BLZF1, BMAL1, BMI1, BMP5, BMP6, BMP7, BMPR2, BOD1L1, BOLA2B, BOLL, BRAF, BRAT1, BRF1, BRINP3, BRME1, BRWD1, BRWD3, BTBD8, BTG3, BTN3A3, C10orf88, C11orf71, C11orf87, C12orf56, C12orf60, C15orf40, C15orf62, C16orf89, C19orf25, C19orf47, C19orf81, C1QTNF7, C1QTNF9B, C1orf115, C1orf226, C1orf56, C2, C2CD2, C2orf81, C3orf18, C3orf80, C4A, C4B, C4orf36, C5orf47, C5orf63, C8orf58, C9orf72, C9orf85, CABLES2, CABP7, CABYR, CACNA1B, CACNA2D4, CACNG4, CACNG7, CACNG8, CACUL1, CADPS, CAMK2A, CAMSAP2, CAMTA1, CAP2, CAPS2, CAPZB, CARD10, CARD11, CARD16, CARD19, CARNS1, CASC3, CASP1, CASS4, CATSPERB, CAVIN1, CBLN2, CCDC102B, CCDC110, CCDC112, CCDC121, CCDC122, CCDC126, CCDC136, CCDC170, CCDC174, CCDC178, CCDC184, CCDC22, CCDC28A, CCDC30, CCDC32, CCDC66, CCDC88C, CCDC9, CCDC90B, CCL26, CCL3, CCL3L3, CCL4, CCNA1, CCNJ, CCNO, CCNT1, CCNT2, CCR1, CCS, CD109, CD37, CD38, CD4, CD69, CD82, CD93, CDC14A, CDC14B, CDC42SE1, CDC73, CDCA7L, CDH18, CDH2, CDH20, CDHR2, CDHR3, CDK13, CDK5RAP1, CDK9, CDKL2, CDNF, CDYL2, CELF1, CELF2, CEMIP, CEP120, CEP126, CEP19, CEP250, CEP43, CERS1, CFAP119, CFAP298, CFAP410, CFAP45, CFAP54, CFAP57, CFAP58, CFAP97D1, CFD, CFDP1, CFI, CFTR, CGN, CGNL1, CHCHD10, CHD2, CHD7, CHDH, CHGB, CHI3L2, CHIC1, CHL1, CHMP2A, CHRDL2, CHRNA1, CHRNA9, CHRNB1, CHST1, CHST10, CHST14, CHST2, CHST6, CIART, CILP2, CIPC, CIRSR, CISD1, CIZ1, CLCN4, CLDN11, CLDN14, CLDN4, CLDN5, CLDND1, CLEC11A, CLGN, CLIC2, CLMB, CMPK2, CMTR1, CMTR2, CNBP, CNNM2, CNOT3, CNOT8, CNTN3, CNTN4, COG3, COG8, COL18A1, COL19A1, COL21A1, COL22A1, COL24A1, COL26A1, COL28A1, COL4A1, COL4A2, COL4A6, COL6A3, COL7A1, COLEC11, COMMD3, COMMD5, COMTD1, COP1, COPE, COPS7B, COQ9, CORO7, COX19, COX4I1, COX5B, COX7A2L, COX7C, CPA4, CPA6, CPLANE1, CPSF1, CRACD, CRELD2, CREM, CRH, CRHBP, CRISPLD1, CRKL, CRLF3, CRTC2, CRYBG3, CRYZL1, CSF1R, CSKMT, CSMD2, CSNK1G1, CSNK2A1, CSNK2B, CSPP1, CSRNP1, CST1, CST2, CST4, CTDP1, CTNND1, CTPS2, CTTNBP2, CTTNBP2NL, CUBN, CUL9, CUTA, CUTC, CUX1, CUZD1, CXADR, CXCL11, CXCL5, CXCR4, CXXC4, CXXC5, CYB5A, CYB5R5, CYFIP1, CYP19A1, CYP1B1, CYP20A1, CYP27B1, CYP3A5, CYP3A7, CYREN, CYRIA, CYTH1, CYTH4, CYTL1, CZIB, DACH1, DACH2, DAGLA, DALRD3, DBN1, DBP, DBR1, DCAF17, DCC, DCHS1, DCLK1, DCLK3, DCSTAMP, DCTN2, DCTN5, DDHD1, DDX5, DDX55, DDX59, DENND11, DENND1A, DENND1B, DENND2D, DENND4C, DET1, DGCR2, DGKD, DGKE, DGKG, DGKZ, DGLUCY, DHX34, DIAPH2, DIDO1, DIMT1, DIPK1A, DIPK1B, DIPK2A, DIS3, DISP2, DLG5, DLL4, DLST, DMAC2L, DMRTA1, DMXL1, DMXL2, DNAH8, DNAJB2, DNAJC19, DNAJC21, DNAJC24, DNAJC30, DNAJC5B, DNALI1, DNER, DNTTIP1, DOCK9, DOK4, DOP1A, DPF3, DPH3, DPM1, DPM2, DPM3, DPY19L2, DPY30, DPYD, DRAXIN, DRC10, DRC4, DRC5, DRD1, DRG2, DRICH1, DRP2, DSE, DSG2, DST, DTNB, DTNBP1, DTWD1, DTX2, DUS1L, DUSP14, DUSP18, DUSP7, DYNC1H1, DYNLL2, DYNLT2, DYNLT2B, DYNLT4, DYRK3, E2F6, EBAG9, ECPAS, EDF1, EEA1, EEF1A1, EEF1B2, EEPD1, EFCAB14, EFCC1, EFHC2, EFNA4, EFNA5, EFS, EGF, EGFL6, EGR4, EHD3, EID3, EIF2A, EIF2AK1, EIF2D, EIF3F, ELAC1, ELANE, ELK4, ELL, ELOB, ELOVL1, ELOVL4, EMC6, EMID1, EML6, EMP1, ENDOG, ENKD1, ENOSF1, ENOX1, ENPP6, ENTPD1, ENTPD6, ENTR1, ENTREP1, EOLA2, EPB41L2, EPB41L3, EPHA3, EPN2, EPPK1, EPS15L1, EPS8L1, ERAP1, ERBB3, ERCC1, ERCC3, ERCC5, ERICH3, ERMP1, ESAM, ESCO1, ESD, ESPNL, ESR2, ESRRA, ESRRG, ETFBKMT, ETNK1, ETV3, EXOC3, EXOC6B, EXOG, EXOSC4, EXPH5, EXTL2, EYA4, EYS, F2RL1, FAAP20, FAF2, FAHD2B, FAM114A2, FAM117A, FAM135A, FAM13A, FAM13C, FAM149A, FAM168B, FAM171B, FAM204A, FAM222A, FAM222B, FAM228B, FAM50B, FAN1, FANCE, FAR2, FASLG, FAT4, FBLN7, FBN1, FBXL13, FBXL15, FBXL18, FBXL6, FBXO15, FBXO21, FBXO27, FBXO3, FBXO4, FBXO48, FBXW9, FCGR1A, FCHSD2, FDX1, FER1L6, FERMT3, FGD6, FGF1, FGF10, FGF17, FGFR1OP2, FGL2, FIS1, FIZ1, FJX1, FKBP11, FKBP15, FKBP1B, FKBP1C, FLAD1, FLYWCH2, FMNL3, FMO2, FMO3, FMO5, FNBP1, FNDC11, FNDC5, FNIP1, FNIP2, FOS, FOXD2, FOXD4, FOXG1, FOXJ2, FOXL2, FOXO1, FOXQ1, FPGT, FRAS1, FRAT2, FREM2, FRK, FRMPD4, FRRS1, FRZB, FSIP2, FST, FSTL3, FSTL4, FTSJ1, FUT4, FZD5, FZD9, FZR1, G0S2, GABARAPL1, GABPB2, GABRA2, GABRA5, GABRB1, GABRQ, GAK, GALNT16, GALNT4, GALNT7, GALNT9, GALT, GAPVD1, GAS2, GATAD2B, GBA2, GBF1, GBP3, GCA, GCSAM, GDA, GDAP2, GDF10, GDF5, GEMIN8, GFOD2, GFUS, GGA2, GGA3, GGACT, GGT1, GIT1, GJA3, GJB2, GK5, GLB1L, GLDC, GLDN, GMDS, GMFB, GMFG, GMNC, GMPPA, GMPR2, GNA11, GNA13, GNAL, GNG7, GNL3L, GNPAT, GNPDA1, GNRH1, GOLGA2, GOLGA3, GOLGA8M, GOLGA8N, GOLGA8R, GOLT1B, GORAB, GORASP1, GPALPP1, GPANK1, GPAT3, GPATCH2L, GPATCH3, GPATCH8, GPBP1, GPC2, GPC4, GPR135, GPR183, GPR20, GPR65, GPR78, GPR84, GPR88, GPRC5B, GPX4, GRAP2, GRHPR, GRIA4, GRIK4, GRK2, GSTP1, GSTT2B, GSX2, GTF2E2, GTF2F2, GTF2H5, GTF3C1, GTPBP3, GTPBP8, GUSB, H1-0, H2AC11, H2AC25, HACD1, HACL2, HAO1, HAVCR2, HCFC2, HCRTR1, HDX, HECTD2, HECTD4, HELZ, HELZ2, HEMK1, HERC5, HES7, HESX1, HFM1, HHEX, HIC2, HIF1A, HIPK1, HIVEP1, HIVEP3, HMBOX1, HMGCLL1, HNRNPA1L2, HOGA1, HOMER1, HOPX, HOXA2, HOXA3, HOXA5, HOXA7, HOXB2, HOXB3, HOXB4, HOXB5, HOXB6, HOXB9, HP1BP3, HPCAL1, HPS5, HR, HRCT1, HS3ST5, HSD17B11, HSD17B4, HSD17B8, HSPA12A, HSPB1, HSPG2, HTR1D, HTR7, HUWE1, HYCC1, HYKK, ICA1L, IER5, IFFO2, IFITM1, IFNA1, IFNE, IFT172, IFT38, IFT74, IFTAP, IGBP1, IGDCC3, IGF1R, IGFALS, IGFBP1, IGFN1, IGHMBP2, IGSF23, IKZF4, IL10, IL11RA, IL15, IL16, IL17C, IL17RA, IL1RAPL1, IL24, IL27RA, IL31RA, IL33R, IL34, IL36B, IL36RN, IL4I1, IL6R, IMPG2, INAFM1, INAVA, INF2, ING1, ING2, INMT, INO80C, INPPL1, INSYN2A, INTS1, INTS11, INVS, IP6K3, IPO8, IQCB1, IQGAP2, IRAG1, IRAK3, IRF1, IRF2BP1, IRF3, ISG20L2, ISOC1, ITFG2, ITGAX, ITGB3, ITPKA, ITPR2, ITSN2, JAKMIP3, JARID2, JMJD4, KALRN, KANK2, KANK3, KAT2A, KATNAL2, KATNB1, KATNBL1, KBTBD3, KBTBD4, KBTBD8, KCNAB3, KCNC1, KCND1, KCND2, KCND3, KCNE1, KCNF1, KCNH2, KCNIP2, KCNJ14, KCNK2, KCNMB3, KCNN3, KCTD13, KCTD18, KCTD20, KCTD8, KDELR1, KDM4D, KDM5C, KDM7A, KEAP1, KGD4, KIAA0825, KIAA1143, KIAA1586, KIF17, KIF21A, KIF21B, KIT, KLC2, KLF10, KLF13, KLF15, KLF16, KLF3, KLHDC10, KLHL11, KLHL15, KLHL17, KLHL18, KLHL23, KLHL26, KLHL3, KLHL31, KLHL4, KLHL9, KLLN, KMT2C, KMT2D, KMT2E, KPNA6, KPRP, KPTN, KRABD2, KRABD4, KRABD5, KREMEN2, KRI1, KRIT1, KRT23, KRT79, KRT8, LAMB4, LAMTOR4, LAMTOR5, LAP3, LARP1B, LAT2, LATS1, LATS2, LCE1F, LCE2B, LCE2C, LCE3D, LCMT2, LCNL1, LDB3, LGR4, LHCGR, LILRB3, LIMCH1, LIMD1, LIPC, LIPK, LLGL1, LMAN1, LMNTD1, LMO2, LMO3, LMTK2, LMTK3, LNPEP, LONRF2, LONRF3, LOXL3, LPAR1, LPAR6, LPCAT4, LPP, LRCH4, LRFN5, LRP1B, LRP6, LRRC10B, LRRC14, LRRC25, LRRC37A, LRRC41, LRRC42, LRRC73, LRRC8A, LRRN1, LRRTM2, LRTM3, LRTOMT, LSM12, LSM14B, LTB4R, LTB4R2, LTBP2, LTK, LTN1, LUC7L2, LUC7L3, LUZP2, LY6G5C, LYPLA1, LYPLAL1, LYSET, LYST, MAB21L2, MACF1, MACIR, MAD2L1BP, MAGED1, MAGEE1, MALSU1, MAN1C1, MANEA, MAOA, MAP1A, MAP2K2, MAP3K2, MAP3K9, MAP7D1, MAPK10, MAPK12, MAPK14, MAPK15, MAPK6, MAPK8IP1, MAPKAPK2, MAPKAPK5, MAPKBP1, MAPT, MARK2, MARS2, MASP2, MAST1, MAT2A, MATCAP1, MBD1, MBIP, MC4R, MCAT, MCCC1, MCMDC2, MCTP2, MCUR1, MDH1B, ME2, MEAF6, MECOM, MED12L, MED18, MED19, MED23, MED26, MED31, MED9, MEGF10, MEGF9, MEPCE, MEST, METRN, METTL23, METTL3, METTL6, MFHAS1, MFSD2A, MGST1, MIB1, MICALL1, MID2, MILR1, MIMS1, MIPEP, MIPOL1, MKLN1, MKRN2, MLANA, MMGT1, MMP10, MMP12, MMP13, MMP19, MMP23B, MMP3, MMP7, MMP8, MMP9, MMUT, MORC2, MORC3, MPDZ, MPG, MPHOSPH6, MPHOSPH8, MPPED2, MRGBP, MRI1, MRM3, MROH6, MROH9, MRPL50, MRPL55, MRPL57, MRPS17, MRPS25, MRPS5, MSANTD4, MSC, MSR1, MSRB2, MT-ATP6, MT-ATP8, MTF1, MTFR1, MTG2, MTMR14, MTO1, MTRES1, MTRF1L, MTRFR, MTX2, MUC12, MUSK, MXRA5, MYBBP1A, MYBPH, MYEF2, MYH7B, MYH9, MYLK, MYOF, MZT2A, NAA40, NABP1, NAF1, NAGPA, NARF, NARS1, NBAS, NBDY, NBEAL1, NBPF10, NBPF12, NBPF14, NBPF20, NCBP2, NCOA2, NCOA4, NDP, NDST3, NDUFA5, NDUFAB1, NDUFAF4, NDUFB2, NDUFS4, NDUFS8, NDUFV3, NECAB3, NEK10, NEK9, NETO1, NFAT5, NFE2, NFKBID, NFS1, NFXL1, NGLY1, NHLH1, NHLRC2, NIM1K, NKAIN1, NKD2, NKRF, NNAT, NOCT, NOL6, NOP53, NOS1, NOTCH2, NOVA1, NOX4, NPHP4, NPM2, NPPC, NPTX2, NR2C1, NR2E3, NR2F6, NR3C2, NR4A1, NRBP1, NRDE2, NRIP1, NRIP2, NRP1, NRROS, NSG1, NSMCE3, NSUN6, NTF3, NTN3, NTSR1, NUDT10, NUDT12, NUDT16L1, NUDT17, NUDT7, NUMA1, NUTM2A, NUTM2D, NXN, NXNL2, NYNRIN, OARD1, OAS3, OASL, OBI1, ODAPH, OGFOD1, OLFM1, OMA1, OMG, OPHN1, OR51E2, OR8D1, ORAI1, OSBPL11, OSBPL6, OSER1, OSGEP, OTUD4, OTULIN, OVCH1, OXA1L, OXTR, P2RX6, P2RX7, P2RY1, P2RY8, PABIR1, PAEP, PAIP1, PAK2, PAK3, PALLD, PALM2AKAP2, PAN2, PANK1, PANK4, PARP11, PARP4, PARVB, PATL2, PAWR, PBLD, PBX2, PCBP3, PCBP4, PCDH12, PCDHA4, PCDHB12, PCDHB13, PCDHB15, PCDHB5, PCDHGA11, PCDHGA5, PCDHGA9, PCGF1, PCGF3, PCGF5, PCSK7, PDE10A, PDE1A, PDE4DIP, PDIK1L, PDLIM3, PDXDC1, PDXP, PDZD8, PEAK1, PELO, PENK, PER1, PER3, PEX1, PEX10, PEX11G, PEX12, PEX13, PEX26, PF4, PGAP1, PGM3, PGP, PHC2, PHC3, PHF11, PHF24, PHKG2, PHLDB1, PHOSPHO1, PI3, PIAS1, PIBF1, PICK1, PIGA, PIGC, PIGM, PIGQ, PIK3C2A, PIK3CA, PIK3CB, PIK3CD, PIK3CG, PIK3R5, PIM3, PIP5K1B, PITPNM2, PKIB, PKIG, PLA2G3, PLAA, PLAAT4, PLAGL1, PLB1, PLCB1, PLCD4, PLEC, PLEKHF2, PLEKHG1, PLEKHG4B, PLIN4, PLPP6, PLPPR3, PLXDC1, PLXND1, PMEL, PMEPA1, PNISR, PNKP, PNLIPRP3, PNMA8B, PNPLA4, PNPLA8, POGZ, POLR1C, POLR2H, POLR3D, POLR3E, POLR3H, POLRMT, POMGNT2, POU2F1, PPA1, PPA2, PPARA, PPARG, PPARGC1B, PPBP, PPM1H, PPP1R10, PPP1R21, PPP1R26, PPP3CB, PPP3R1, PPP4R2, PPP4R4, PPTC7, PRAF2, PRAG1, PRDM15, PRDM6, PRDM8, PRICKLE2, PRKCI, PRKRA, PRLR, PROB1, PRORP, PROSER3, PRPF39, PRPF40B, PRPSAP1, PRR14L, PRR22, PRRC1, PRRC2B, PRSS21, PRSS22, PRSS35, PRUNE2, PSD, PSD4, PSENEN, PSG7, PSMC1, PSMD8, PTAR1, PTGDR2, PTGER4, PTGES2, PTGR1, PTPDC1, PTPN14, PTPN3, PTPRE, PTPRG, PTRH2, PTRHD1, PTS, PUM1, PUM2, PURA, PWWP2A, PXDN, PXMP4, PYGB, PYM1, QDPR, QRICH2, R3HCC1L, RAB11FIP1, RAB11FIP2, RAB15, RAB26, RAB28, RAB38, RAB39B, RAB3D, RAB3GAP2, RAB3IL1, RAB40C, RAB43, RAB5IF, RAB8B, RABEP1, RAD1, RAD21L1, RAD23A, RAD50, RAD51C, RAD52, RAD9A, RADX, RAF1, RAI1, RAI2, RALBP1, RALGAPA1, RALGAPB, RALGPS2, RANBP3L, RAP1A, RAP1GAP, RAPGEF2, RAPGEF3, RARB, RASD1, RASGRP3, RASL10A, RASSF4, RAVER2, RBAK, RBBP8, RBBP9, RBM20, RBM39, RBM5, RECQL5, REL, RELN, REPS1, REPS2, RERE, REST, REV1, REX1BD, RFESD, RFK, RFLNB, RFTN1, RGP1, RGS17, RGS19, RGS20, RGS5, RGS6, RGS7, RHCG, RHOB, RHOC, RHOD, RHOF, RHOG, RHOT1, RHOT2, RHPN2, RIC8A, RICTOR, RIMS1, RIPK1, RIPOR1, RLF, RLIG1, RMC1, RNF125, RNF126, RNF166, RNF169, RNF180, RNF214, RNF25, RNF4, RNF5, RNFT1, RNLS, RO60, ROBO4, ROM1, ROPN1L, ROR1, ROS1, RP1, RPAIN, RPE, RPE65, RPL10, RPL18A, RPL22, RPL3, RPL31, RPL35A, RPL37, RPL7, RPLP0, RPRD1A, RPRD1B, RPRD2, RPS10, RPS11, RPS14, RPS20, RPS23, RPS29, RPS3A, RPS4X, RPS6KA3, RPS6KB1, RPS6KC1, RPS6KL1, RPS8, RPUSD1, RREB1, RRP12, RSAD2, RSPH4A, RSPO2, RSRP1, RTL10, RTL8A, RUNX3, RWDD3, RWDD4, S100A13, S1PR3, S1PR5, SAA2, SALL2, SAMD13, SAT2, SAXO2, SAYSD1, SBK1, SCAF1, SCAI, SCARF1, SCN11A, SCN1B, SCN2B, SCN3A, SCN4B, SCN5A, SCN7A, SCNM1, SCO2, SCP2, SCRN3, SDCCAG8, SDE2, SDHAF2, SDR39U1, SDSL, SEC14L4, SEC16A, SEC31A, SEL1L3, SELENOI, SELENOO, SELENOS, SEMA4A, SEMA4C, SEMA6A, SEMA6C, SEMA6D, SENP3, SENP8, SEPTIN7, SERP1, SERP2, SERPINA12, SERPINB1, SERPINB4, SERPIND1, SGCG, SGK3, SGSM3, SH2D2A, SH2D3A, SH3BP5L, SH3RF3, SH3TC1, SHH, SHISA2, SHISA3, SHISA7, SHOC1, SHROOM1, SHROOM2, SHROOM4, SIGMAR1, SIK1, SIM2, SIMC1, SIRT3, SIRT7, SKI, SKIL, SLAIN2, SLAMF8, SLC15A2, SLC15A5, SLC16A1, SLC16A12, SLC16A14, SLC16A5, SLC16A7, SLC16A9, SLC17A9, SLC22A3, SLC24A1, SLC25A21, SLC25A33, SLC25A35, SLC26A8, SLC27A5, SLC27A6, SLC29A4, SLC2A14, SLC35D4, SLC35E4, SLC35F1, SLC35F6, SLC39A10, SLC40A1, SLC45A3, SLC52A2, SLC5A3, SLC60A2, SLC6A15, SLC7A2, SLC9A3, SLCO2B1, SLCO5A1, SLFN5, SLIT2, SLITRK5, SLK, SLMAP, SMARCA1, SMARCD3, SMCR8, SMIM1, SMIM19, SMIM7, SMLR1, SMN1, SMOC1, SMTNL2, SMUG1, SMYD3, SNAP23, SNCA, SNCB, SNIP1, SNN, SNORC, SNTB1, SNTG1, SNU13, SNX1, SNX11, SNX12, SNX2, SOBP, SOCS4, SOCS7, SORL1, SOSTDC1, SOWAHD, SOX17, SOX30, SOX4, SP100, SP140, SP140L, SP4, SPACA9, SPART, SPATA2, SPATA33, SPATA9, SPG11, SPIN2A, SPINK4, SPRED1, SPRING1, SPSB2, SPTAN1, SPTBN1, SPTY2D1, SPX, SREK1IP1, SRGAP3, SRM, SRPK2, SRPRA, SRR, SRRM2, SRSF11, SRXN1, SS18L1, SS18L2, SSBP4, SSU72, ST3GAL2, ST6GALNAC3, ST8SIA1, ST8SIA4, ST8SIA5, STAG3, STAM2, STARD3NL, STARD5, STARD7, STAT6, STEAP2, STK10, STK25, STK32C, STK36, STK38L, STK39, STK4, STMP1, STOX2, STRADB, STX5, STXBP6, STYX, SUDS3, SUGP1, SULT1A1, SUPT5H, SURF1, SUZ12, SWI5, SYAP1, SYNE1, SYNE3, SYNGAP1, SYNGR3, SYNJ1, SYP, SYT12, SYT2, SYTL5, SZT2, TAB2, TAC1, TAC3, TAF12, TAMALIN, TANK, TAOK1, TAP2, TARS3, TASP1, TATDN2, TBC1D10B, TBC1D16, TBC1D32, TBC1D9, TBX21, TBX6, TBXA2R, TBXAS1, TC2N, TCEA1, TCEA3, TCEAL3, TCEAL7, TCEANC, TCF21, TCF25, TCIRG1, TDG, TDO2, TDRD7, TECTA, TEF, TEKT3, TENM1, TENM4, TENT2, TFRC, TGFBR3, THAP1, THAP4, THAP8, THBS4, THEMIS2, TIE1, TIGD1, TIMM29, TINF2, TIPE3, TJAP1, TLR5, TLR6, TM4SF4, TM6SF1, TMC1, TMC3, TMCC3, TMEFF2, TMEM121B, TMEM141, TMEM143, TMEM14A, TMEM151B, TMEM154, TMEM168, TMEM169, TMEM170A, TMEM171, TMEM176A, TMEM176B, TMEM200C, TMEM214, TMEM216, TMEM218, TMEM221, TMEM229B, TMEM232, TMEM233, TMEM240, TMEM250, TMEM33, TMEM37, TMEM47, TMEM51, TMEM60, TMEM63A, TMEM92, TMEM94, TMSB4X, TMX1, TMX4, TNF, TNFAIP6, TNFRSF1B, TNFRSF21, TNFRSF9, TNFSF8, TNIP2, TNIP3, TNP1, TOMM20, TONSL, TOP3A, TOPORS, TOR2A, TP53I3, TPBGL, TPCN2, TPK1, TPM1, TPRN, TPST1, TRAF1, TRAF4, TRAF7, TRAFD1, TRAM1L1, TRAPPC10, TRAPPC12, TREH, TRIL, TRIM17, TRIM25, TRIM26, TRIM36, TRIM41, TRIM52, TRIM66, TRIM68, TRIM9, TRIO, TRIR, TRIT1, TRMO, TRMT10B, TRMT11, TRMT13, TRMT2A, TRMT61A, TRMT61B, TRPA1, TRPC5, TRPM3, TRPM8, TRPV1, TSC1, TSC22D4, TSEN2, TSEN54, TSG101, TSGA10, TSLIG1, TSLIG2, TSLIG3A, TSPAN12, TSPAN19, TSPOAP1, TSR3, TSSK3, TSSK4, TTC12, TTC21A, TTC29, TTC7A, TTLL6, TTN, TUB, TUBA1A, TULP4, TXNDC12, TXNRD3, TYK2, TYRP1, UBE2D1, UBE2D2, UBE2E1, UBE2E3, UBE2V1, UBE3D, UBE4A, UBN2, UBQLN4, UBR7, UBXN11, UBXN7, UBXN8, UCKL1, UCN2, UMODL1, UNC13C, UNC45A, UNC5C, UQCRHL, URM1, USE1, USF1, USF3, USO1, USP10, USP18, USP19, USP31, USP32, USP34, USP35, USP44, USP45, USP46, USP51, VAC14, VAMP1, VAMP5, VAMP8, VASH2, VAX2, VCAM1, VENTX, VNN1, VPS13A, VPS13B, VPS13C, VPS26C, VPS33A, VPS35L, VPS4A, VPS50, VPS51, VSNL1, VSTM2L, VSTM5, VTI1A, VTN, VWA1, VXN, WASF3, WASHC1, WASHC2C, WASHC4, WBP1, WDFY1, WDR17, WDR59, WDR6, WDR74, WDR81, WFIKKN1, WHAMM, WNK1, WNT2, WSCD1, XIAP, XKR9, XKRX, XPC, XPO6, XRCC4, XRN1, XRRA1, YES1, YKT6, YME1L1, YTHDC2, YTHDF2, YWHAG, ZBED11, ZBTB17, ZBTB20, ZBTB21, ZBTB3, ZBTB8A, ZC3H10, ZC3H12B, ZC3H12C, ZC4H2, ZCCHC14, ZCCHC4, ZDHHC13, ZFP1, ZFP36, ZFP69B, ZFP91, ZFPM2, ZFYVE16, ZFYVE19, ZFYVE26, ZKSCAN1, ZKSCAN4, ZKSCAN7, ZMYM3, ZMYND11, ZMYND19, ZNF10, ZNF106, ZNF107, ZNF114, ZNF121, ZNF132, ZNF135, ZNF138, ZNF143, ZNF146, ZNF148, ZNF16, ZNF169, ZNF185, ZNF19, ZNF202, ZNF217, ZNF229, ZNF235, ZNF253, ZNF267, ZNF276, ZNF326, ZNF334, ZNF345, ZNF350, ZNF365, ZNF384, ZNF395, ZNF397, ZNF414, ZNF418, ZNF426, ZNF43, ZNF431, ZNF433, ZNF436, ZNF438, ZNF443, ZNF460, ZNF461, ZNF467, ZNF469, ZNF474, ZNF486, ZNF491, ZNF500, ZNF506, ZNF510, ZNF513, ZNF525, ZNF557, ZNF559, ZNF560, ZNF571, ZNF572, ZNF576, ZNF578, ZNF584, ZNF585A, ZNF587, ZNF592, ZNF594, ZNF595, ZNF596, ZNF606, ZNF611, ZNF613, ZNF623, ZNF624, ZNF626, ZNF629, ZNF646, ZNF652, ZNF658, ZNF66, ZNF662, ZNF670, ZNF680, ZNF681, ZNF682, ZNF701, ZNF706, ZNF708, ZNF713, ZNF718, ZNF738, ZNF747, ZNF749, ZNF75A, ZNF763, ZNF766, ZNF770, ZNF771, ZNF780B, ZNF784, ZNF785, ZNF786, ZNF792, ZNF800, ZNF808, ZNF821, ZNF823, ZNF829, ZNF836, ZNF860, ZNF879, ZNF91, ZNF92, ZNHIT6, ZNRD2, ZSCAN2, ZSCAN20, ZSCAN26, ZSWIM7, ZXDC

Column: media-2.xlsx-Ion-Rad-Gene_human
Caption: single-cell level. We tested two senescence scoring methods44,45 and ten senescence-signature (SenSig) gene lists44,46–49 (**Extended Data File 2**)
Genes (634): ABCB7, ACADM, ACAP2, ACTN1, ACTR8, ACVR1B, ADAM8, ADGRB1, AEN, AGER, AIG1, AIMP2, AJAP1, AKAP17A, ALDH3A2, ALKBH1, ALKBH3, ALOX15B, ANAPC10, ANG, ANGPTL6, ANKMY2, ANKRD29, ANKRD6, ANKRD65, ANKS1A, ANKZF1, AP3M2, AP3S1, APLN, APOBEC3D, ARHGEF19, ARHGEF7, ARMC7, ARMH1, ART3, ASPDH, ATG4C, ATG9B, ATXN1, AXDND1, AZIN2, B4GALNT3, BAD, BANK1, BBIP1, BEX2, BFAR, BMP3, BNIP1, BPI, BPTF, BRD4, BRMS1L, C10orf105, C16orf95, C1QTNF12, C22orf15, C2CD3, C2orf69, C3AR1, C5orf22, C9orf152, CA13, CACNB4, CACTIN, CALHM3, CAPN12, CAPN7, CAPN9, CARD6, CARM1, CARMIL2, CASP10, CASP3, CASZ1, CATSPER1, CBFA2T2, CBR4, CC2D1B, CCDC158, CCDC24, CCDC69, CCIN, CCNY, CCSAP, CCZ1B, CD2AP, CD2BP2, CD34, CD40, CD7, CD72, CDC26, CDC42BPG, CDK5RAP3, CDON, CEP95, CERT1, CES3, CFAP418, CFAP65, CFHR3, CHCHD7, CHD5, CHI3L1, CHMP1B, CHRNA5, CHSY3, CIDEC, CLEC16A, CLEC1A, CMKLR2, CMTM1, CNDP2, CNGA3, CNOT6, CNP, CNST, CNTNAP2, COA7, COL4A3, COMMD10, COMP, COX16, CP, CPO, CSF2RB, CSPG5, CXCL14, CYP11A1, CYP2E1, DCTN4, DDX28, DDX3Y, DDX42, DENND2C, DENND4A, DGAT1, DHRS13, DHRS7B, DHRSX, DIP2A, DNAAF9, DNAH10, DNAI3, DOK1, DPP8, DRAM2, DRC11, DRGX, DUOX2, DUSP23, DYNLT5, DYRK1A, EBI3, ECHDC1, EED, EEF1D, EEF2KMT, EFCAB13, EFCAB6, EFNA3, EHBP1L1, EIF1AX, EIF4EBP3, EIF6, EMG1, EML5, ENPP4, ENPP5, EPGN, ERCC4, ERCC8, ERI3, ESRP2, ESYT3, F7, FAABTP, FAM133B, FAM53A, FAM53B, FBF1, FBH1, FGF11, FGF13, FHIP1B, FNDC10, FPGT-TNNI3K, FRG1, FUZ, FXYD1, FYB1, GABBR1, GABRE, GALNT14, GARIN1A, GCNT3, GEMIN2, GEMIN6, GFAP, GIGYF1, GIMAP8, GNAS, GNPDA2, GOSR1, GPAA1, GPR146, GPR26, GPR39, GPRC5D, GRID1, GRIN1, GTF2IRD1, GTF3C5, GTPBP10, GUCA1A, GYPE, GZF1, H1-10, H2AC7, H2BC18, H3C6, H4C16, HAS3, HDAC10, HDAC8, HEATR5B, HENMT1, HEXIM1, HGF, HINT2, HLA-DPA1, HOXA9, HOXD10, HPX, HRK, HSPA6, HSPB2, HSPB3, HTR2A, IAH1, IFNLR1, IL2RB, IL7, INHA, INO80, IQCK, IRF2, IRX2, IRX5, ISLR2, JAG2, JCHAIN, KCNA3, KCNMB4, KDM4C, KDM6A, KIAA2012, KIFAP3, KIN, KLHDC7B, KLHL27, KLRD1, KRABD1, KRCC1, KRT10, KRT33B, KRT38, KRT86, KRTAP1-1, KRTAP4-8, LAG3, LAMP2, LCA5L, LCE4A, LEP, LEPR, LGI4, LHFPL2, LMF2, LMTK1, LNP1, LRIG1, LRP2, LRRC15, LRRC3, LRRC36, LRRC38, LRRC43, LRRC45, LRRC8D, LSM1, LSM11, LTA4H, LTF, LYRM2, LYSMD3, MADCAM1, MADD, MAGEH1, MAGEL2, MAGIX, MANBAL, MAP1LC3C, MAP3K12, MAP3K6, MAP4, MAPK3, MAPK8IP3, MCPH1, MED10, MED13, MED21, MED4, METTL22, METTL4, MGST3, MICU2, MLF1, MMAA, MMRN2, MOBP, MPLKIP, MPP2, MRC1, MRM1, MRNIP, MRPL46, MRPS24, MRPS26, MTHFD1L, MTSS1, MYL3, MYO1E, MYZAP, NAAA, NANS, NAT14, NDRG4, NDUFA13, NDUFAF6, NEURL1, NFASC, NGFR, NIBAN3, NIFK, NIPAL4, NME5, NPIPA5, NPNT, NPRL3, NR4A2, NSG2, NSUN5, NTN5, NUDCD2, NUDT14, NUFIP1, NVL, OFD1, OGFOD3, OTOF, PABPC4, PARP2, PAX3, PCBP1, PCCB, PCDH8, PCDHB4, PCOLCE2, PDCL, PDE4C, PDHB, PDIA2, PDIA3, PDK1, PEF1, PELI3, PFN2, PGAP2, PHACTR2, PHF20, PHF7, PIGB, PIK3R6, PIP5K1A, PIP5KL1, PLAC8, PLCH1, PLD5, PLEKHJ1, PLXNA4, PNMA3, POLR1A, PPFIA4, PPIP5K1, PPM1B, PPP1R14C, PPP1R37, PPP1R3D, PPP1R3G, PPP2R2B, PPP2R2C, PPP2R5C, PPP6C, PRELID3A, PREX2, PRKCZ, PRKRIP1, PRMT3, PROC, PRR36, PRSS27, PRSS53, PSMA2, PSMD5, PSME1, PTH1R, PTPN18, PTPN23, PTPRF, PTPRH, QNG1, R3HCC1, R3HDM2, RAB11B, RAB34, RAB9A, RABGEF1, RAD9B, RANBP9, RAPGEF6, RBM4B, RBPJ, RCAN3, RDH5, RELL2, RENBP, RETREG1, RETREG2, RILPL2, RNF135, RNF24, RNF34, RNPC3, RPL15, RPL18, RPS16, RPS26, RPS3, RPS5, RPUSD2, RRP8, RSPH9, RTN4RL1, RUBCNL, RWDD2B, RYR1, S100A3, S100A6, SAC3D1, SACK1H, SAMD14, SASS6, SAXO4, SCCPDH, SCN1A, SCN4A, SCNN1A, SCNN1G, SCO1, SDAD1, SDHAF3, SEC24B, SEL1L2, SERHL2, SERPINB10, SERPINI1, SERTAD3, SFN, SFRP2, SH3BGR, SHISAL2A, SHLD1, SIN3B, SLAMF7, SLC16A2, SLC16A8, SLC18B1, SLC25A26, SLC27A2, SLC28A3, SLC35A1, SLC35A4, SLC35E3, SLC6A6, SLC9A6, SLC9B1, SLPI, SMAD2, SMAD5, SMDT1, SMIM12, SMIM8, SNAPC4, SNRNP48, SNTB2, SNX3, SNX4, SP110, SPAG4, SPINK1, SPRTN, SPSB3, SRD5A2, SRP19, SST, ST6GALNAC5, STEEP1, STK3, STK35, STK38, STRIP1, SULT4A1, SUSD1, SYF2, SYT16, TASOR, TATDN3, TBC1D10C, TBC1D15, TEX9, TFAM, TG, TGFA, TGS1, THEM6, THYN1, TIAL1, TIMM13, TLE2, TM6SF2, TMA16, TMED1, TMEM106A, TMEM200A, TMEM201, TMEM205, TMEM254, TMEM255B, TMEM258, TMEM52B, TMEM59L, TMEM74B, TMEM91, TNFRSF25, TNK2, TNNC2, TNRC6B, TOM1L2, TOMM40L, TOP6BL, TPT1, TRAF6, TRAPPC3L, TRH, TRIAP1, TRIM7, TRIP11, TRMT1L, TRPC1, TRPV3, TSC2, TTC9C, TTI2, TUBD1, TUBGCP4, TUBGCP6, TXLNB, TXNL1, TXNRD2, TYW3, U2AF1L4, UBA3, UBAC1, UBE3B, UCN, UGDH, ULK4, UNK, UPB1, UPRT, VEZT, VGLL4, VPS37C, WDR31, WDR90, WFDC3, WNT10B, WNT11, WNT3, WTAP, YY2, ZBTB25, ZBTB38, ZBTB39, ZBTB48, ZCCHC10, ZDHHC3, ZEB2, ZFHX3, ZFX, ZFY, ZIK1, ZKSCAN3, ZMAT5, ZNF124, ZNF142, ZNF275, ZNF35, ZNF354B, ZNF385B, ZNF487, ZNF488, ZNF554, ZNF558, ZNF672, ZNF69, ZNF71, ZNF774, ZNF846, ZNF850, ZSCAN18
